Paper: PMC3419980 (part 4 of 4)
Source: Rummagene, which extracts columns of genes from supplementary tables. Genes are given as human symbols even where the study used another organism, and not in the table's order.

Column: leu201249x6.xls-RUNX1ETO-DHS_-1000bp-Unnamed_0
Caption: Click here for additional data file
Genes (189): ABL1, ABRAXAS1, ACAA1, ACSL1, ADGRD1, ADGRG5, ADI1, ADORA2A, AGAP2, AIF1, ALDH3B1, AMACR, ANLN, ANTXR2, APOLD1, ARAP1, ARL6IP1, ARSG, ATP5MK, ATP8A1, ATP8B2, B3GNT8, B4GALT1, BBS2, BLVRB, C17orf58, CBFA2T3, CCDC88A, CENPC, CFLAR, CIROZ, CLDND2, CLIC4, CNIH1, COQ2, CTSG, CYB561, DCLRE1C, DEPDC7, DMXL2, DNAH7, DOCK11, DPEP2, DYNLT2B, EHBP1, ELL3, ESYT2, EXOC6B, FAM151A, FCHO1, FGFBP2, FNTA, FOXN2, FUNDC2, GALNT14, GAN, GCSAML, GNG5, GPT2, GSK3B, HCK, HDAC5, HMHB1, HNRNPA0, HOXA1, HSP90AA1, ICAM4, IDE, IFITM2, ITGA4, ITGAM, KAZALD1, KLHL22, KRI1, KRTAP5-9, LCORL, LIPT1, LMBR1, LTC4S, MALT1, MAPRE2, MC1R, MEMO1, MGAT1, MGAT2, MGAT4B, MIA2, MICALL1, MIDEAS, MIER1, MRPL34, MYO1F, MYO1G, NAA25, NCOA3, NGFR, NIBAN2, NOTCH2, NUCB2, OGG1, OR1E2, OTULIN, OXR1, P2RY11, PARS2, PDGFC, PHAF1, PHC2, PI16, PJA2, PKD1, PLCXD2, PLEC, PLIN3, PRMT3, PROCA1, PRR5, PSCA, PSD4, PSTPIP1, RAB3A, RAB3GAP1, RAB4B, RABGAP1L, RABGEF1, RAC1, RALGDS, RAP1GAP2, RASA1, RASGRP3, RASSF2, RBFA, RBM43, RBPJ, RBSN, REEP4, RETN, RFESD, RIN1, RMDN1, RNF125, RNF44, ROCK1, RPRD1A, S100A4, SCD, SEH1L, SGSH, SLC16A6, SLC17A5, SLC1A4, SLC25A28, SLC25A45, SLC33A2, SLC39A3, SOCS3, SPAG4, SPNS3, SPTBN5, SS18, SSX2IP, STIL, STOM, SVIP, SYNJ1, TAF1B, TBCC, TDRKH, TIMM17A, TLR9, TMEM237, TMEM260, TMEM41B, TNFRSF14, TTYH2, TXLNB, UBQLN1, VAMP8, VAV1, VPS37A, WDFY4, YJU2, ZCCHC3, ZNF341, ZNF44, ZNF584, ZNF692, ZNF799, ZSCAN21

Column: leu201249x6.xls-RUNX1ETO-DHS_2000bp-Unnamed_0
Caption: Click here for additional data file
Genes (237): ABL1, ABRAXAS1, ACAA1, ACSL1, ACTN1, ADAM8, ADGRD1, ADGRG5, ADI1, ADORA2A, AGAP2, AIF1, ALDH3B1, AMACR, ANLN, ANTXR2, APOLD1, ARAP1, ARHGEF7, ARL6IP1, ARSG, ATP5MK, ATP8A1, ATP8B2, B3GNT8, B4GALT1, BBS2, BEND6, BEST4, BHLHE40, BLVRB, BRI3BP, C17orf58, CBFA2T3, CCDC88A, CD63, CENPC, CFLAR, CIROZ, CLDND2, CLIC4, CNIH1, COQ2, CPEB2, CPT1A, CTSG, CYB561, DBNDD1, DCLRE1C, DEPDC7, DMXL2, DNAH7, DOCK11, DPEP2, DYNLT2B, EFHD2, EHBP1, ELL3, ESYT2, EXOC6B, FAM151A, FCHO1, FERMT3, FGFBP2, FNTA, FOXN2, FUNDC2, FUT7, GALNT14, GALNT9, GAN, GAS2L1, GCSAML, GGT1, GLRX, GNG5, GPT2, GSK3B, HCK, HDAC5, HES1, HMHB1, HNRNPA0, HOXA1, HSP90AA1, ICAM4, IDE, IFITM2, ITGA4, ITGAM, JCAD, KAZALD1, KLHL22, KRI1, KRTAP5-9, LCK, LCORL, LGMN, LIPT1, LMBR1, LTC4S, LYL1, MALT1, MAPRE2, MBP, MC1R, MEMO1, MGAT1, MGAT2, MGAT4B, MIA2, MICALL1, MIDEAS, MIER1, MKNK2, MRPL34, MYO1F, MYO1G, NAA25, NCOA3, NEUROG2, NFATC4, NGFR, NIBAN2, NOTCH2, NUCB2, OGG1, ONECUT3, OR1E2, OTULIN, OXR1, P2RY11, PARS2, PDGFC, PHAF1, PHC2, PI16, PJA2, PKD1, PLCXD2, PLEC, PLIN3, PRKD2, PRMT3, PROCA1, PRR5, PSCA, PSD4, PSTPIP1, PTK2B, RAB3A, RAB3GAP1, RAB42, RAB4B, RABGAP1L, RABGEF1, RAC1, RALGDS, RAP1GAP2, RASA1, RASA3, RASGRP2, RASGRP3, RASSF2, RBFA, RBM43, RBPJ, RBSN, REEP4, RETN, RFESD, RFTN1, RGS3, RIN1, RMDN1, RNF125, RNF44, ROCK1, RPRD1A, S100A4, SAMD10, SCD, SEH1L, SFXN3, SGSH, SLC16A6, SLC17A5, SLC1A4, SLC25A28, SLC25A45, SLC33A2, SLC39A3, SOCS3, SPAG4, SPNS3, SPTBN5, SS18, SSX2IP, STIL, STOM, SVIP, SYCP2, SYNJ1, TAF1B, TBCC, TDRKH, TIMM17A, TLR9, TMEM237, TMEM260, TMEM41B, TMSB10, TNFRSF14, TNK2, TRERF1, TRIB1, TRIM8, TTL, TTYH2, TXLNB, UBE3C, UBQLN1, VAMP2, VAMP8, VAV1, VPS37A, VWA1, WDFY4, YJU2, ZCCHC3, ZNF341, ZNF44, ZNF584, ZNF692, ZNF799, ZSCAN21, ZZZ3

Column: leu201249x6.xls-RUNX1ETO-DHS_5000bp-Unnamed_0
Caption: Click here for additional data file
Genes (313): ABL1, ABRAXAS1, ACAA1, ACSL1, ACTN1, ADAM8, ADGRD1, ADGRG5, ADI1, ADORA2A, AGAP2, AHDC1, AIF1, ALDH3B1, AMACR, ANLN, ANTXR2, AOAH, APOLD1, ARAP1, ARHGAP31, ARHGEF7, ARL6IP1, ARSG, ASB2, ATG16L2, ATOH8, ATP2B4, ATP5MK, ATP8A1, ATP8B2, B3GNT8, B4GALT1, BBS2, BEND6, BEST4, BHLHE40, BLVRB, BRI3BP, C17orf58, CACNA2D4, CBFA2T3, CCDC71, CCDC88A, CD63, CDK3, CENPC, CFLAR, CHAD, CIROZ, CLDND2, CLIC4, CNIH1, CNNM4, COQ2, CORO1A, CORO6, CPEB2, CPT1A, CTSG, CYB561, CYTH4, DBNDD1, DCAF12, DCLRE1C, DENND2D, DEPDC7, DMXL2, DNAH7, DOCK11, DPEP2, DYNC1LI2, DYNLT2B, EFHD2, EHBP1, ELAVL1, ELL3, ESYT2, EXOC6B, FAM151A, FCHO1, FERMT3, FGFBP2, FKBP5, FNTA, FOXN2, FTH1, FUNDC2, FUT7, GALNT14, GALNT9, GAN, GAS2L1, GCSAML, GGT1, GLRX, GNG5, GPR160, GPT2, GRK6, GSDMB, GSK3B, GSR, HCK, HCRT, HDAC5, HES1, HMHB1, HNRNPA0, HOXA1, HSP90AA1, ICAM4, IDE, IFITM2, IFNLR1, IL4R, ITGA4, ITGAM, JCAD, KAZALD1, KCTD5, KLHL22, KRI1, KRTAP5-9, LCK, LCORL, LDLRAD4, LGMN, LIMS2, LIPT1, LMBR1, LPAR5, LSM4, LTC4S, LYL1, MAG, MALT1, MAPRE2, MBP, MC1R, MEF2D, MEMO1, MGAT1, MGAT2, MGAT4B, MIA2, MICALL1, MIDEAS, MIER1, MKNK2, MRPL34, MYO1A, MYO1F, MYO1G, NAA25, NADK, NCOA3, NEUROG2, NFATC4, NGFR, NHERF1, NIBAN2, NOTCH2, NUCB2, ODAD1, OGG1, ONECUT3, OR1E2, OTULIN, OXR1, P2RY11, PARS2, PDGFC, PFKFB3, PHAF1, PHC2, PI16, PJA2, PKD1, PLAU, PLCXD2, PLEC, PLEK2, PLIN3, PPP1R18, PRAM1, PRKD2, PRMT3, PROCA1, PROX2, PRR5, PSCA, PSD4, PSTPIP1, PTGER1, PTK2B, PXN, RAB3A, RAB3GAP1, RAB42, RAB4B, RABGAP1L, RABGEF1, RAC1, RALGDS, RAP1GAP2, RASA1, RASA3, RASGRP2, RASGRP3, RASSF2, RBFA, RBM43, RBPJ, RBSN, REEP4, RETN, RFESD, RFTN1, RGS19, RGS3, RIN1, RIPOR1, RMDN1, RNF125, RNF44, RNPEPL1, ROCK1, ROGDI, RPRD1A, S100A4, S100P, SAMD10, SCD, SEH1L, SFXN3, SGSH, SHANK3, SIT1, SLC16A6, SLC17A5, SLC17A7, SLC1A4, SLC25A28, SLC25A45, SLC33A2, SLC35F6, SLC39A3, SLC48A1, SLC6A9, SOCS3, SPAG4, SPATC1, SPNS3, SPTBN5, SS18, SSX2IP, ST8SIA4, STIL, STOM, SUN2, SVIP, SYCP2, SYNJ1, SYTL2, TAF1B, TBCC, TDRKH, TEAD3, TGFB3, TIGD5, TIMM17A, TLR9, TLX1, TMEM237, TMEM260, TMEM41B, TMSB10, TNFRSF14, TNK2, TNNI2, TP53I11, TPST2, TRERF1, TRIB1, TRIM8, TSPAN18, TTC7A, TTL, TTYH2, TUBA8, TXLNB, UBE3C, UBQLN1, VAMP2, VAMP8, VAV1, VPS37A, VWA1, WDFY4, YJU2, ZBTB18, ZBTB7B, ZCCHC3, ZDHHC24, ZMIZ2, ZNF341, ZNF44, ZNF584, ZNF692, ZNF799, ZSCAN21, ZZZ3

Column: leu201249x6.xls-RUNX1-DHS-1000bp-Unnamed_0
Caption: Click here for additional data file
Genes (1191): AARS2, AATF, ABCG1, ABI3, ACAP2, ACSS2, ACTR6, ADAMTS17, ADAMTS3, ADIPOR2, ADNP2, ADSS2, AFG1L, AFG3L2, AFTPH, AGBL2, AGBL5, AGL, AGO3, AGTRAP, AIG1, AKAP7, ALG10, ALG10B, ALG11, ALG14, ALG3, ALG8, ALKBH8, AMD1, AMZ2, ANAPC15, ANAPC5, ANG, ANKRD12, ANKRD17, ANKRD42, ANO6, ANP32E, AP1G1, AP2B1, AP4B1, AP5Z1, APEH, APH1A, AREL1, ARF6, ARFIP1, ARGLU1, ARHGAP1, ARHGAP25, ARHGEF1, ARHGEF39, ARHGEF7, ARID2, ARID3B, ARIH1, ARIH2, ARL14EP, ARL17B, ARL2, ARL4A, ARL5A, ARL6IP5, ARLN, ARMC1, ARMC5, ARMC8, ARMCX1, ARMCX5, ARPP19, ATAD2B, ATAD3A, ATG12, ATG14, ATL3, ATP5F1B, ATP5F1E, ATP5MC2, ATP6V0B, ATP6V0D1, ATP6V1G1, ATXN7L2, BATF, BAZ1B, BBLN, BBS1, BCL2L13, BCL7C, BCLAF1, BIRC2, BKGD, BLOC1S1, BLOC1S6, BLTP2, BMPR2, BOD1, BOD1L1, BORCS5, BPHL, BPNT1, BRCA2, BRF2, BRIP1, BRWD3, BTF3L4, BUB1, BUD13, C11orf58, C12orf57, C14orf119, C17orf75, C19orf38, C3AR1, C5AR2, C6orf120, CACUL1, CACYBP, CAMK2D, CANX, CAPNS1, CAPS2, CARF, CASP10, CASP8, CBLL1, CBR4, CCAR2, CCDC117, CCDC124, CCDC14, CCDC149, CCDC43, CCDC59, CCDC77, CCDC97, CCL19, CCM2, CCN1, CCNE2, CCNG2, CCNT1, CCNT2, CCR7, CCT5, CCT8, CD200R1, CD53, CD68, CD96, CDC37L1, CDC7, CDCA5, CDK11A, CDK19, CDK5, CDK6, CDYL, CENPL, CENPU, CEP162, CEP20, CEP68, CEP70, CEP83, CEP85, CETN3, CFAP20DC, CFAP53, CHEK2, CHMP1B, CHST4, CIAO1, CIAO2A, CISD2, CKAP5, CKLF, CKS2, CLASP1, CLEC16A, CLHC1, CLP1, CLTC, CMC2, CMTR1, CNEP1R1, CNOT11, CNOT2, CNOT8, CNTRL, COA5, COA7, COASY, COMMD10, COMMD2, COMMD4, COMMD9, COP1, COPB1, COPS4, COPZ1, COQ3, COX16, COX17, COX7A2, CPD, CPT2, CRADD, CRBN, CREBZF, CREG1, CREM, CRKL, CRLF3, CRTC2, CSDE1, CSNK2A1, CSTF2T, CTNNBL1, CTR9, CTSZ, CTU1, CUL2, CUL4B, CWC25, CWF19L2, CXCL8, CYBRD1, CYTH2, CYTIP, DAD1, DARS1, DAZAP2, DCAF10, DCAF11, DDX17, DDX19A, DDX23, DDX27, DDX31, DDX3X, DDX49, DDX60, DDX60L, DEF6, DEMA1, DENND1B, DENND4A, DEPDC1B, DEPTOR, DGUOK, DHFR2, DHRS13, DHRS9, DHX8, DIMT1, DIPK2A, DIS3L, DLST, DMAC2L, DMWD, DNAJB4, DNAJC2, DNAJC3, DNTTIP2, DPP9, DPY19L3, DPY19L4, DR1, DRG2, DSCC1, DTWD1, DUSP6, DUT, DYM, DYNC1I2, DYNC2LI1, DYNLT4, DYNLT5, DZIP3, EARS2, EBAG9, EDEM2, EDEM3, EEF1AKMT1, EFCAB7, EFTUD2, EHD1, EIF1AD, EIF2B3, EIF3D, EIF3E, EIF3F, EIF3K, EIF4A2, EIF4E, EIF5, EIPR1, ELOVL3, ELP3, ELP4, ELP6, EMB, ENO1, EPM2A, ERBB2, ERCC5, ERH, ERI2, ERLIN1, ERMARD, ERO1A, ESF1, ESRP1, ETF1, ETFA, EVI2A, EXOSC3, EXOSC4, EXOSC6, EXOSC8, EXOSC9, F11R, FAABTP, FADS2, FAF2, FAM151B, FAM168A, FAM204A, FAM216A, FAM76A, FAN1, FANCL, FBXO15, FBXO24, FBXO4, FBXO5, FBXW9, FCER1G, FCGR1A, FDPS, FEM1B, FEN1, FGFBP3, FGFR1OP2, FKBP14, FKBP3, FOXJ3, FRYL, FTO, FUCA2, FYCO1, GAB1, GABPB1, GABPB2, GADD45B, GAR1, GATD3, GBA1, GET1, GET3, GFM1, GGCX, GGT5, GHRL, GK, GLG1, GLO1, GM2A, GMCL1, GMFG, GMNN, GNPAT, GOLGA4, GORAB, GPALPP1, GPATCH2L, GPATCH3, GPBP1L1, GRB2, GRK3, GSE1, GSPT1, GSTO1, GTF2A1, GTF2F2, GTF2H1, GTF2H2C, GTF2H3, GTF2I, GTF3C3, GTPBP10, GYPC, H1-2, H1-5, H2AC11, H2AC12, H2AC13, H2AC15, H2AC17, H2AC18, H2AC20, H2AC4, H2AX, H2BC14, H2BC18, H2BC5, H2BC9, H3-3B, H3C1, H3C11, H3C12, H3C13, H3C15, H3C2, H3C3, H3C4, H3C7, H3C8, H4C11, H4C12, H4C13, H4C14, H4C2, H4C3, H4C4, H4C5, H4C8, H4C9, HACD1, HACD2, HBP1, HDAC6, HDHD2, HELLS, HEMGN, HEMK2, HENMT1, HINT3, HIPK1, HK2, HLX, HMGB2, HMGCR, HMGN1, HNRNPA1L2, HNRNPA2B1, HNRNPA3, HNRNPC, HNRNPD, HNRNPF, HNRNPH1, HNRNPR, HNRNPUL1, HOXA5, HSD17B11, HSP90AB1, HSPA8, HUS1, HYCC1, IARS1, IER5, IFIH1, IFT56, IFT74, IFTAP, IGBP1, IK, IL10RB, IL1RN, IL27RA, ILF2, IMP4, IMPA2, INKA2, INPP5F, INTS14, INTS5, INTS7, IPO4, IRAG2, IRAK3, IREB2, ISY1, ITCH, ITFG2, ITGAL, ITPR1, ITPR2, JAGN1, JMJD1C, JUN, KANSL2, KANSL3, KAT7, KBTBD7, KCTD20, KDM1A, KDM1B, KDM3A, KDM4B, KDM4C, KDM5C, KDSR, KHDC4, KIAA0753, KIF16B, KIF24, KLHL12, KNL1, KNTC1, KPNB1, KRR1, KTI12, LAIR1, LAMP1, LAMTOR2, LAMTOR3, LAP3, LARP1, LARP4, LARP7, LBR, LCP2, LEPROT, LIAS, LIG4, LILRA1, LILRA2, LIMD2, LIN54, LMNB1, LMO2, LPXN, LRRC23, LRRC27, LRRC47, LRRC59, LRRC8B, LRTOMT, LUC7L2, LYL1, LYPLAL1, LZTFL1, MAD2L1BP, MAGOHB, MAP2K1, MAP3K20, MAP3K7, MAP4, MAPK14, MAPKAPK5, MAPKBP1, MBD1, MCM3, MCM4, MDC1, MDM4, MECR, MED13, MED18, MED4, MEF2C, METAP1D, METTL18, MFAP1, MICOS13, MILR1, MINDY2, MIPEP, MIS12, MLKL, MMS22L, MMUT, MNAT1, MON1B, MORC3, MORF4L2, MOSPD2, MOSPD3, MPC2, MPHOSPH6, MPHOSPH8, MPLKIP, MRFAP1, MRFAP1L1, MRPL1, MRPL15, MRPL20, MRPL30, MRPL42, MRPL45, MRPL48, MRPL49, MRPL54, MRPS14, MRPS15, MRPS18C, MRPS22, MRPS28, MRPS30, MRPS31, MRTO4, MS4A7, MSH2, MSH4, MTCH2, MTF2, MTFR1L, MTG2, MTHFS, MTIF2, MTTP, MVD, MYC, MYOM3, MZF1, N4BP2L2, NAA35, NABP1, NACA, NAF1, NAPEPLD, NAPG, NARS1, NAT10, NAXE, NCAPD3, NCEH1, NCF4, NCK1, NCSTN, NDUFA12, NDUFA8, NDUFAF3, NDUFB9, NDUFS7, NECAP2, NEMP1, NET1, NEU3, NEURL2, NF1, NFX1, NFXL1, NFYA, NGLY1, NHLRC2, NHSL1, NIP7, NIT2, NLE1, NME1-NME2, NMNAT1, NOC3L, NOC4L, NOL10, NOL6, NOL7, NOL8, NOP14, NQO1, NRDC, NRDE2, NREP, NSFL1C, NSMCE3, NSUN6, NT5C, NUCB2, NUCKS1, NUDT19, NUDT6, NUDT7, NUFIP2, NUP107, NUP160, NUP42, NUP54, NXF1, OARD1, OGT, OSBPL7, OSGIN2, OXA1L, OXCT1, OXSR1, P2RX1, P2RY14, P2RY8, P4HB, PAFAH2, PAN2, PANK3, PARP4, PARP8, PCBP1, PCED1A, PCGF1, PCM1, PCNP, PCNX4, PDE12, PDK2, PEPD, PEX12, PEX6, PGD, PGGT1B, PHB2, PHF14, PHF20L1, PIGB, PIGL, PIGT, PIGW, PIH1D1, PIH1D2, PIK3IP1, PIK3R3, PLAC8, PLEKHG2, PLK2, PLRG1, PMVK, PNPT1, POC1B, POLE3, POLG2, POLI, POLR1B, POLR2C, POLR3A, POLR3C, POLR3E, POP4, POU3F2, PPA1, PPIB, PPIL1, PPIL3, PPP1R10, PPP1R15B, PPP2R5A, PPP3R1, PPP4R2, PPWD1, PRCC, PRDM10, PRDX3, PRIM1, PRIM2, PRKAG1, PRKAR2A, PRKCI, PRMT5, PROSER3, PRPF18, PRPF38A, PRR13, PSIP1, PSMA1, PSMA3, PSMB2, PSMC1, PSMC2, PSMC3, PSMC4, PSME3, PTGER4, PTPN1, PTRHD1, PWP1, PXYLP1, PYM1, QRICH1, QSER1, R3HCC1L, RAB11A, RAB11FIP1, RAB14, RAB5IF, RABIF, RACGAP1, RAD1, RAD18, RAD23B, RAD54B, RAF1, RANGAP1, RBM12B, RBM14, RBM15, RBM22, RBM23, RBM4, RBM42, RBM7, RBM8A, RCBTB2, RCHY1, RCOR3, RECQL5, REEP3, REL, RER1, REXO2, REXO4, RGS1, RHOG, RIC8B, RILPL2, RIMKLB, RIMOC1, RIOK3, RLIM, RNASEH1, RNF145, RNF6, ROBO1, RPA2, RPAIN, RPAP2, RPF2, RPL13A, RPL15, RPL22, RPL22L1, RPL26, RPL27, RPL28, RPL29, RPL3, RPL30, RPL34, RPL36A, RPL39L, RPL4, RPL41, RPL7L1, RPLP1, RPLP2, RPP14, RPP25, RPP30, RPS10, RPS16, RPS19, RPS23, RPS27, RPS29, RPS7, RPS8, RRS1, RSBN1, RSL24D1, RSPH14, RTEL1, RTF2, RTTN, RUVBL2, SACM1L, SAFB2, SAMD8, SARS2, SCAF11, SCFD1, SCML4, SCP2, SDAD1, SDHC, SEC13, SEC22B, SEC23A, SELENOI, SENP2, SETD6, SETDB1, SF3B1, SF3B4, SFPQ, SFR1, SGTA, SH2B1, SH3GLB1, SHC1, SHF, SIAH3, SIRT4, SIRT6, SKA2, SKA3, SKAP2, SKIDA1, SLA2, SLC25A19, SLC25A51, SLC33A1, SLC35A1, SLC35A5, SLC35B1, SLC35B3, SLC71A2, SLC9A1, SLC9B1, SMAD2, SMARCC2, SMARCD2, SMC2, SMC3, SMCR8, SMG1, SMG7, SMG8, SMPD4, SNAPC1, SNAPC5, SNRNP27, SNRPA, SNRPC, SNRPD1, SNRPE, SNRPG, SNX16, SNX17, SNX30, SNX5, SOX12, SOX4, SP1, SP2, SPIN1, SPN, SPRY1, SPTY2D1, SRBD1, SREBF2, SRFBP1, SRGAP1, SRP54, SRP72, SRSF1, SRSF2, SSR1, SSR2, SSR3, ST13, ST3GAL3, STAMBP, STAP1, STARD10, STAT1, STAT2, STIP1, STK35, STOML2, STRN, STX18, STXBP3, SUCLG1, SULT1B1, SUMF1, SUMO1, SUPT4H1, SUPT7L, SYCE2, SYF2, TACO1, TADA1, TAF12, TAF15, TAOK3, TARBP2, TARS2, TASOR, TBC1D19, TBC1D31, TBC1D4, TBC1D5, TBCB, TBCC, TBL1X, TBL3, TBPL1, TBX6, TBXAS1, TCF12, TDG, TEFM, TENT2, TEX10, TFB1M, TGFBRAP1, THAP1, THNSL1, THOC2, THOC5, TIAL1, TIGD6, TIMM44, TIMM9, TIMMDC1, TIPE1, TLCD1, TLR1, TM2D1, TM2D2, TM7SF3, TM9SF2, TM9SF3, TMED10, TMEM126A, TMEM208, TMEM209, TMEM216, TMEM230, TMEM259, TMEM267, TMEM39A, TMEM50B, TMX4, TNFRSF10A, TNFSF13B, TNFSF4, TNPO2, TNRC6B, TOB2, TOMM20, TOMM40, TOMM6, TOMM7, TP53, TPP2, TPRKB, TPX2, TRAFD1, TRAPPC10, TRAPPC13, TREM1, TRIM5, TRIP11, TRIP4, TRIQK, TRMO, TRMT1, TRMT13, TRNAU1AP, TROAP, TRUB1, TSC22D4, TSFM, TSNAX, TSPYL1, TSR1, TTC17, TTC32, TTC33, TTC5, TTC9C, TTF2, TTI2, TTLL1, TUBA1B, TXNL4A, TXNRD2, U2SURP, UBA5, UBAP2, UBE2C, UBE2D3, UBE2T, UFC1, UFL1, UFSP2, UIMC1, UNK, UPF2, UQCC1, UQCC3, UQCRH, UQCRQ, USF1, USO1, USP1, USP22, USP30, USP32, USP33, USP4, USP48, USP9X, USPL1, UTP25, UTP3, UVRAG, VAC14, VCF1, VEZF1, VEZT, VIPAS39, VIRMA, VMA12, VMP1, VPS11, VPS13B, VPS33A, VPS41, VPS45, VPS72, WAS, WASF1, WASF2, WASHC2C, WASHC4, WBP1, WDR36, WDR55, WDR5B, WDR77, WNT5B, WWOX, XPC, XRCC5, XRN1, XXYLT1, YWHAE, YWHAQ, ZBED3, ZBED8, ZBTB25, ZC3H13, ZCCHC4, ZCCHC8, ZCCHC9, ZDHHC13, ZDHHC5, ZDHHC7, ZFAND3, ZFAT, ZFYVE26, ZKSCAN3, ZMPSTE24, ZMYM4, ZNF142, ZNF160, ZNF175, ZNF181, ZNF184, ZNF211, ZNF221, ZNF222, ZNF224, ZNF225, ZNF226, ZNF230, ZNF235, ZNF24, ZNF25, ZNF251, ZNF266, ZNF276, ZNF280C, ZNF286A, ZNF3, ZNF326, ZNF354B, ZNF391, ZNF394, ZNF397, ZNF417, ZNF446, ZNF460, ZNF497, ZNF500, ZNF512, ZNF518A, ZNF529, ZNF573, ZNF581, ZNF589, ZNF622, ZNF623, ZNF628, ZNF669, ZNF684, ZNF695, ZNF74, ZNF837, ZNG1E, ZSCAN16, ZSCAN31

Column: leu201249x6.xls-RUNX1ETO_RUNX1overlap_1000b-Unnamed_0
Caption: Click here for additional data file
Genes (270): AAAS, AAK1, AARS1, ABI1, ADAMTS1, ADCK5, AKAP8L, ALAD, ANKRD13D, ANKRD46, AOAH, APBB1IP, APOBR, AQP3, ARHGAP30, ARHGAP4, ARID5A, ARMC5, ASNS, ATF1, ATF7IP, ATOSB, ATP2B4, AVIL, BHLHE40, BPI, BTRC, C18orf32, C5orf34, CALR, CAMP, CAP1, CCDC169, CCL3L3, CCL4, CCL4L1, CCNH, CCNI, CCPG1, CD164, CD244, CD55, CD93, CENPF, CEP170, CEP44, CEP57L1, CEP63, CFAP20, CHCHD1, CHIC2, CKAP2, CLDN12, CLOCK, CNPY3, COA6, COXFA4, CPXM1, CSNK1G2, CST7, CXCR3, CYP51A1, DCP1B, DGKH, DIAPH1, DPP8, DRC7, DSTYK, DUSP19, DYNC2H1, EFCAB13, EIF1B, EIF4ENIF1, ELF2, ERC1, ESCO1, ETFRF1, EVL, FAM111A, FAM135A, FAM76B, FAM8A1, FCHSD2, FRA10AC1, FSCN3, GALNT3, GBE1, GFI1, GOLIM4, GPR132, GTF2A2, HCST, HELZ2, HK3, HSPA4L, HYLS1, ICAM3, ICE2, IGFBP7, IKBKE, IL17RE, INTS4, JMJD6, KAT6B, KBTBD6, KDR, LAMB3, LASP1, LDLRAD4, LGALS12, LGALS2, LNPEP, LOC391322, LRRC8C, LST1, LTB4R, LUZP1, LY9, MADD, MAGEF1, MAP1LC3B2, MAP3K8, MAT2A, MBD6, MCC, MCMBP, MED14, MED23, MFAP4, MLC1, MPO, MRPL53, MS4A3, MSL2, MTMR4, MTX2, MYCBP2, MYL12A, MYL12B, NAGA, NBN, NBR1, NDFIP2, NDUFS5, NEDD9, NFE2L1, NFU1, NIBAN3, NKG7, NUDCD3, NUF2, NUP153, NUTF2, OSBPL8, OSM, P2RY6, PARVG, PC, PEAK3, PGM2, PIGK, PIGV, POLDIP3, PPM1A, PPP1R12A, PPP1R16B, PPP1R9B, PPP6R1, PRDX1, PRKAB1, PROX2, PTPN22, PTPN4, PTPRCAP, RAC2, RAD52, RASAL3, RASGRP2, RASSF2, RASSF5, RCOR1, RFC2, RFFL, RGS14, RNASE2, RNF139, RNF149, RNF168, RNF19A, RPL10A, RPS3A, RUNX1, SDE2, SEC14L1, SECISBP2, SELENOH, SEPSECS, SF3A3, SFT2D1, SGO2, SH3BP2, SH3TC1, SIGLEC6, SIPA1, SIRPB1, SIRT1, SLA, SLC39A13, SLC3A2, SLCO4C1, SMARCC1, SNAPC3, SNTB2, SNU13, SNX3, SOAT2, SPAG8, SPAG9, SPATA4, SPATC1, SPN, SRSF5, STAMBPL1, STING1, STT3B, STYK1, SYNRG, TAX1BP1, TBX15, TFAM, THOC1, THUMPD3, TIGAR, TIMP1, TIPE2, TMBIM4, TMEM123, TMIGD2, TNFSF13, TNPO1, TOP2B, TPM3, TPR, TREML2, TRMT6, TRPM2, TUT1, TXNRD1, UBR7, UGP2, UHRF2, ULK4, USP15, VDAC3, VPS29, VPS8, VTA1, WDR41, WT1, YWHAZ, ZBED5, ZBTB45, ZNF22, ZNF302, ZNF335, ZNF384, ZNF443, ZNF561, ZNF627, ZNF8
